Source: Rummagene, which extracts columns of genes from supplementary tables. Genes are given as human symbols even where the study used another organism, and not in the table's order.

Genes (9): IDUA, NAGLU, GUSB, HGSNAT, SGSH, GLB1, GALNS, ARSB, GNS
Column: v1.xml-Table_2-Unnamed_0

Paper: PMC8026088
